Paper: PMC7020068
Gene lists read by software from the paper's tables and supplementary files (Rummagene). Names were converted to human gene symbols, whatever the organism studied; row order is not kept.

Column: jcm-09-00195.nxml--Abbreviation; jcm-09-00195.nxml--Unnamed_0
Caption: i.e., CDH5, CD93, CHI3L1, EPHB4, ICAM-2 and JAM-A, even after adjusting for clinical factors (**Table 3**)  Associations between the slope of biomarkers of cell adhesion and the primary endpointBiomarkerC1qRCDH5CHI3L1CNTN1EpCAMEPHB4ICAM2ITGB2JAM-APECAM-1SELESELP
Genes (10): EPHB4 SELE PECAM1 ITGB2 CNTN1 SELP CDH5 ICAM2 CD93 CHI3L1
